Paper: PMC12102528
Gene lists read by software from the paper's tables and supplementary files (Rummagene). Names were converted to human gene symbols, whatever the organism studied; row order is not kept.

Column: FSN3-13-e70317-s001.docx-0-Primer_names
Genes (6): FN1, PDK4, PDK1, CA9, GAPDH, MMP9
